Paper: PMC12489834
Gene lists read by software from the paper's tables and supplementary files (Rummagene). Names were converted to human gene symbols, whatever the organism studied; row order is not kept.

Column: mmc1.xlsx-TableS4-Unnamed_1; mmc1.xlsx-TableS7-Unnamed_1
Genes (21): DMRT1 APOF GPX3 APOA1 SLC25A6 SERPINA1 YAP1 RLF SHBG MYO5C GFI1 MTA1 XPNPEP1 ITIH3 APOA4 APOD NEK2 PSME4 CFB HRG SERPINF1

Column: mmc1.xlsx-TableS5-Unnamed_1; mmc1.xlsx-TableS8-Unnamed_1
Genes (30): YAP1 HECW1 MTA1 APOD CFB A1BG C4BPA HMCN1 RASIP1 SERPINF1 ITIH3 XPNPEP1 NEK2 SHBG APOF SERPINA1 UHRF2 DMRT1 PSME4 CHST4 APOM APOC2 GPX3 SLC25A6 GFI1 MYO5C RLF APOA1 APOC3 XIRP2

Column: mmc1.xlsx-TableS6-Unnamed_1; mmc1.xlsx-TableS9-Unnamed_1
Genes (31): ITIH4 C4BPA FCN3 APOC3 TERT MTA1 APOF RASIP1 NEK2 MYO5C APOB APOD ENAM RLF LBP APOE PSME4 APOA1 GPX3 APOC2 CHST4 IGLL1 CETP HMCN1 HECW1 CBARP SERPINA1 UHRF2 SHBG SERPINF1 DPM3

Column: mmc1.xlsx-TableS10-Unnamed_1; mmc1.xlsx-TableS11-Unnamed_1
Genes (25): YAP1 APOF GFI1 CFB CHST4 APOA1 SERPINA1 A1BG DMRT1 RLF XPNPEP1 UHRF2 SERPINF1 GPX3 PSME4 MTA1 APOD SHBG MYO5C XIRP2 ITIH3 SLC25A6 HMCN1 APOM HECW1
